Paper: PMC5460027 (part 1 of 6)
Gene lists read by software from the paper's tables and supplementary files (Rummagene). Names were converted to human gene symbols, whatever the organism studied; row order is not kept.

Column: ncomms15580-s2.xlsx-Sheet1-Supplementary_Data_1_Catalogue_of_MiSL-targetable_mutations_and_corresponding_MiSL_candidates; ncomms15580-s4.xlsx-Sheet1-Supplementary_Data_3_Pipeline_Scores_for_each_MiSL_prediction_across_cancer_types
Caption: Supplementary Data 1Catalogue of MiSL-targetable Mutations and candidate MiSL candidates
Genes (5): DNMT3A, IDH1, RUNX1, TP53, KRAS

Column: ncomms15580-s2.xlsx-Sheet2-Catalogue_of_MiSL-targetable_mutations_and_the_corresponding_MiSL_candidates_in_Bladder_Cancer; ncomms15580-s4.xlsx-Sheet2-Breakdown_of_scores_as_per_MiSL_pipeline_for_each_synthetic_lethal_interaction_identified_by_MiSL_in_bladder_cancer
Caption: Supplementary Data 1Catalogue of MiSL-targetable Mutations and candidate MiSL candidates
Genes (346): EP300, NEB, FAT1, BLTP1, GRM1, ATP2B2, TCF20, MAST4, ANKRD30A, MDC1, FER1L6, NCOA3, EFCAB6, KALRN, RP1L1, PKHD1L1, MIPOL1, SCN4A, GSAP, OGDH, BAZ2B, MYH3, ATP10D, CHD4, OTOF, TENM4, RELN, PRDM16, CTCF, MDN1, PDE1C, INO80, ABCA9, NIN, LRP1B, CUBN, RHOB, TAOK2, HIVEP1, MUC17, KCNH6, MED12, VWA8, KNTC1, ATM, SPEN, MYT1L, ABCC11, BCLAF1, MACF1, LAMA3, PPFIA1, EMSY, PCDHA7, PAK3, DMBT1, PRX, DSG2, ACLY, ARMC3, SPTA1, ARHGAP29, HERC1, HIP1R, MUC16, LRP2, RAPGEF2, HYDIN, CSMD3, FANCI, BIRC6, CSMD2, LGR5, MYCBP2, SCN2A, BTAF1, UBR4, UTP20, DYNC1H1, TP53, FANCA, DENND4A, PUM2, ADAM30, CREBBP, ARID1B, SCN1A, GARRE1, FAT2, ADAMTSL3, SLC4A8, RANBP2, KMT2A, SMARCA4, MYH1, ROBO4, SVIL, LRP1, TRPA1, GTF3C3, LYST, CTNND2, SF3B3, TEP1, KMT2C, NUP188, DNAH5, ADGRV1, TOPORS, ADAMTS20, UTRN, FBXW7, LTBP1, PRAG1, CGN, TG, ABCC9, LRRIQ1, SVEP1, USH2A, NCOA6, FREM1, TENM1, COL18A1, LAMA1, ITGA8, INO80D, ZFHX3, CUL9, SCN11A, NLRP9, ADAMTS9, DSP, ROCK2, IPO8, CHD1, PCDHA10, PTPRT, GPR151, AGL, TDRD6, DNAJC13, ASXL2, NLRP2, PDZD2, USF3, CSMD1, EXPH5, LTBP2, ZP4, SACS, ARHGAP32, ICE1, HMCN1, APOB, ROS1, A2M, DCC, DENND5B, SLC12A4, DNAH8, ATRX, PIK3CA, LRRK2, MTUS1, MYO15A, RNF213, ECPAS, COL19A1, SLC39A12, PCDHB5, PPFIA2, CAMTA1, SETD2, ADAMTS16, POM121L12, MCM3AP, FREM2, TACC2, BRWD1, DCHS1, HNRNPUL1, ZNF710, DSCAM, LRBA, GCC2, SRCAP, NLRP7, MMP9, FGA, BMX, ACACA, COG8, PTCH1, ASH1L, PCDHA6, DNAH17, DOP1B, RYR1, OBSCN, GOLGB1, SYNE1, DMD, MED13, DNAH3, SYNJ1, FLG2, AHNAK, SPEG, SMG1, HEG1, OTUD7A, TRERF1, KIAA0319L, ATG2A, TSC1, SEC16A, ALPK3, INPP5F, PRKDC, ABCA13, AMOTL1, COL6A3, KDM3B, COL7A1, LAMC3, MAP3K5, VPS13D, SPHKAP, NFE2L2, KMT5B, MLLT3, NLRP4, MYH9, LRRC7, ELF3, ACAN, FAT3, CHD7, KIF21A, CIC, XIRP2, HRAS, CACNA1C, RPS6KC1, FOXP2, MYO5B, TNRC6A, DMXL2, TRANK1, PPP1R9A, DOCK1, ERBB2, NF1, GARNL3, TXNIP, ZBTB22, ANKRD27, UBQLN2, HUWE1, ABCA8, ZFHX4, COL4A3, ADGRL2, ANK3, DNAH10, KCNT1, EDC4, PXDN, NCOR2, STAB1, GRIN2C, MPDZ, PCNT, ARHGAP6, DNAH2, PTPRZ1, COMP, GRIK1, MAML3, CRNKL1, SNTG2, ZNF536, CHD2, VWF, ITPR2, CELSR3, DCHS2, DOCK8, FAT4, GOLGA3, HK1, DHX9, DNAH11, MST1R, EIF4G3, FLG, RYR3, CDH11, CADPS, COL22A1, VCAN, HECTD1, MICAL2, IGSF10, TLR5, CNOT12, ANK1, CIT, ARID1A, FLNB, RERE, ADAMTS12, AKAP9, BRCA2, MKI67, SIGLEC8, NAA25, TNXB, CENPE, TCHH, NOTCH2, MYO9B, ZNF521, FLNA, PCDHA9, MAP1B, ASPM, BAZ2A, EMILIN2, SZT2, CELSR1, SPTAN1, SYNE2, MYBPC1, KCNH5, CEP350, AHNAK2, PKHD1, SCN3A, EFCAB5, EPG5, FRAS1, MYH7, ZZEF1, COL5A1

Column: ncomms15580-s2.xlsx-Sheet3-Catalogue_of_MiSL-targetable_mutations_and_the_corresponding_MiSL_candidates_in_Breast_Cancer
Caption: Supplementary Data 1Catalogue of MiSL-targetable Mutations and candidate MiSL candidates
Genes (47): MXRA5, ANK1, RELN, MUC5B, SCN10A, DOCK11, LRP2, FAT3, NCKAP5, CDH1, RUNX1, HYDIN, PCNX2, SPTA1, ZNF318, DST, KIAA1210, DNAH7, TP53, USH2A, CLSTN2, MUC12, CACNA1B, SYNE1, PTPRZ1, APOB, F5, ASXL3, GATA3, MYH14, MAP3K1, MUC4, MAP2K4, MUC17, OBSCN, CENPF, EPS8L1, KCNB2, ZFHX4, DNAH17, RYR3, MUC16, RYR2, PIK3CA, BRCA1, NCOR1, FLG

Column: ncomms15580-s2.xlsx-Sheet4-Catalogue_of_MiSL-targetable_mutations_and_the_corresponding_MiSL_candidates_in_Colorectal_Cancer; ncomms15580-s4.xlsx-Sheet3-Breakdown_of_scores_as_per_MiSL_pipeline_for_each_synthetic_lethal_interaction_identified_by_MiSL_in_colorectal_cancer
Caption: Supplementary Data 1Catalogue of MiSL-targetable Mutations and candidate MiSL candidates
Genes (57): CSMD1, TCF7L2, RYR1, AHNAK2, GRIK3, TLL1, CHD4, USH2A, MAP2, PLXNA4, SDK1, PTPRM, ATP10A, PCDHGA2, FLG, ATM, ABCA13, RYR2, FAM135B, MUC16, ZNF536, ROBO1, CUBN, CACNA1E, SPTA1, ABCA12, GRIN2A, DNAH10, AFF2, CSMD3, APC, SMAD4, DNAH5, ZFHX4, TP53, LRP2, FAT3, PIK3CA, PKHD1, TSHZ2, LIFR, FREM2, RP1, DCHS2, NRAS, CSMD2, KRAS, HRNR, SYNE1, NLRP4, PTPRT, DNAH11, FAM47B, SCN1A, GRIA4, RELN, RYR3

Column: ncomms15580-s2.xlsx-Sheet5-Catalogue_of_MiSL-targetable_mutations_and_the_corresponding_MiSL_candidates_in_Glioblastoma; ncomms15580-s4.xlsx-Sheet4-Breakdown_of_scores_as_per_MiSL_pipeline_for_each_synthetic_lethal_interaction_identified_by_MiSL_in_glioblastoma
Caption: Supplementary Data 1Catalogue of MiSL-targetable Mutations and candidate MiSL candidates
Genes (10): FKBP9, ERBB2, IDH1, PTEN, RB1, EGFR, NF1, CHEK2, TP53, PIK3R1

Column: ncomms15580-s2.xlsx-Sheet6-Catalogue_of_MiSL-targetable_mutations_and_the_corresponding_MiSL_candidates_in_Head_Neck_Squamous_Cancer; ncomms15580-s4.xlsx-Sheet5-Breakdown_of_scores_as_per_MiSL_pipeline_for_each_synthetic_lethal_interaction_identified_by_MiSL_in_head_neck_squamous_cancer
Caption: Supplementary Data 1Catalogue of MiSL-targetable Mutations and candidate MiSL candidates
Genes (193): USP9X, EPB41L3, EGFR, DMD, PEG3, SPTA1, CREBBP, ZFHX3, FAT3, CDH19, ACACB, PLXNA1, KALRN, CSMD2, CSMD1, MYH8, DOCK2, FBXW7, LRP2, PCDH11X, ALMS1, PTPRM, GRM3, PLCE1, PAPPA2, DCHS2, CPAMD8, MUC17, TP53, LRP1B, HYDIN, CACNA1E, BRWD3, PKHD1L1, NSD1, DNAH5, NOTCH1, SPATA31A6, MYCBP2, PCLO, MROH2B, FAM47C, TPTE, RYR3, MYH2, PCDHA3, DST, MAP1B, FBN2, NBAS, LRRTM1, MAGEC1, TENM2, PRDM9, LRRC4C, CSMD3, DNAH11, MDN1, CRB1, LTBP1, LRP1, THSD7B, PRKD1, FSCB, EP300, NAV3, MYO16, UBR5, CASP8, PTPRC, ATRNL1, DNAH2, NOTCH3, FAT1, ROS1, DNAH10, SLIT2, CDH10, NRXN1, CHD7, MUC16, RIMS2, MDGA2, AJUBA, COL11A1, HSPG2, PIK3CA, SLITRK3, MGAM, RYR2, DSCAM, FCGBP, RYR1, ANKRD30A, NLRP12, VPS13B, ATP10A, ZFHX4, ADAMTS20, PXDNL, COL22A1, USH2A, XIRP2, KCNT2, DSP, CLSTN2, RP1, SYNE1, PKHD1, POTEC, ZAN, COL6A3, PCDHA13, ABCC9, MED12, ARID1A, HERC2, LAMA1, ADCY2, FAT4, SI, MYO15A, FBN3, SCN3A, AHNAK, TAF1L, SIM1, CNTNAP2, PCNX1, ADGRV1, SLC4A4, ABCA13, IL1RAPL1, ANKRD17, PTPRB, ZNF804A, ANK2, ADCY8, RELN, CUX1, SLITRK5, MYH10, FLG, ADAMTS12, DNAH3, MYH4, ATP10B, COL24A1, AKAP9, SYNE2, DYNC1H1, CDH11, HMCN1, ZNF536, ATRX, PLCH1, FAM135B, PCDH10, PCDHA7, LRRK2, RNF213, BIRC6, DNAH9, TRIM51, ANO5, ATR, DNAH7, HUWE1, TNIK, MED12L, PCDH15, UNC79, CUBN, FREM2, MACF1, HECTD4, CNTNAP5, NBPF1, TENM1, CDH9, ZNF208, UTRN, NEXMIF, VCAN, HFM1, CDKN2A, MUC4, NEB, SCN1A, VPS13C, TNN, GRM1, NFE2L2

Column: ncomms15580-s2.xlsx-Sheet7-Catalogue_of_MiSL-targetable_mutations_and_the_corresponding_MiSL_candidates_in_Kidney_Cancer; ncomms15580-s4.xlsx-Sheet6-Breakdown_of_scores_as_per_MiSL_pipeline_for_each_synthetic_lethal_interaction_identified_by_MiSL_in_kidney_cancer
Caption: Supplementary Data 1Catalogue of MiSL-targetable Mutations and candidate MiSL candidates
Genes (8): VHL, DST, PBRM1, BAP1, MTOR, MUC4, SETD2, KDM5C

Column: ncomms15580-s2.xlsx-Sheet8-Catalogue_of_MiSL-targetable_mutations_and_the_corresponding_MiSL_candidates_in_Lower_Grade_Glioma; ncomms15580-s4.xlsx-Sheet7-Breakdown_of_scores_as_per_MiSL_pipeline_for_each_synthetic_lethal_interaction_identified_by_MiSL_in_lower_grade_glioma
Caption: Supplementary Data 1Catalogue of MiSL-targetable Mutations and candidate MiSL candidates
Genes (21): SMARCA4, FLG, NOTCH1, TP53, IDH1, ARID1A, EGFR, NF1, PCDHAC2, CIC, HYDIN, PCDHGC5, PIK3R1, ZNF845, MUC16, FUBP1, ATRX, PIK3CA, APOB, MUC4, PTEN

Column: ncomms15580-s2.xlsx-Sheet9-Catalogue_of_MiSL-targetable_mutations_and_the_corresponding_MiSL_candidates_in_Lung_Adenocarcinoma; ncomms15580-s4.xlsx-Sheet8-Breakdown_of_scores_as_per_MiSL_pipeline_for_each_synthetic_lethal_interaction_identified_by_MiSL_in_lung_adenocarcinoma
Caption: Supplementary Data 1Catalogue of MiSL-targetable Mutations and candidate MiSL candidates
Genes (724): TMEM132D, COL5A1, GLG1, MDGA2, EPB41L3, NCAPD3, STK11, COBL, SPTA1, COL22A1, LRFN2, OR4Q3, PEG3, GTF3C1, SAMD9, ZNF676, GAD2, ITGAD, DSCAM, CENPF, SHPRH, CYP11B2, DCHS1, COL3A1, OGDHL, TNXB, MTCL1, ARID1B, ARPP21, CUX2, MYO7B, ABCC11, IMPG1, VPS13D, CLCN1, PCDHB10, ABCA8, THBS2, CD1E, SCN5A, TENM4, CACNA2D4, ABCB1, KRAS, MED13L, DNAH1, LRP2, LRFN5, SEMA6D, UGT2B10, PREX1, REG3A, KLHL38, DACT1, HECTD4, ACAN, MUC16, OR8H2, FAT4, CFAP47, PIK3CG, F8, DSC2, SYNE1, HIVEP2, CACNA1F, ADAMTS12, SVIL, POTEG, BAGE, ADGRL2, RTL3, MYOM2, TSHZ2, PTPRD, TRANK1, AMPH, CACNA2D1, GLDC, TRPM3, COL11A1, FOLH1, ASTN2, PDZRN3, ATP1A2, NALCN, KCNT2, SMARCA4, ROS1, SLC17A6, OR5T2, LAMB1, MYH11, SACS, ADAMTS16, CAD, OR2M5, NES, IGSF3, ADGRL3, ZEB2, GUCY1A2, MDN1, TG, CTTNBP2, PCSK5, NLRP12, COL4A2, ARHGEF12, ADGRE1, OR4A16, ADGRB3, CSMD3, PCDHB8, SRGAP3, COL19A1, SLC1A3, NTNG1, PDZD2, RYR3, KIAA1549L, CHD8, FAT1, POTEE, ROBO1, OR5F1, ADAMTS18, OVCH1, SERPINB3, WDR49, PCDH15, OR5L2, KMT2C, EPHB1, GRM8, ALPK2, DSCAML1, URB2, PAPPA2, ARHGAP36, SEMA5A, PPFIA2, INPP4B, CDH20, CR2, KLHL4, RELN, ZNF208, BSN, ACTRT1, LRP1B, NLRP2, MYH3, DENND2A, PXDNL, PRUNE2, GRIA4, PPARGC1A, NELL1, ROR2, ITIH6, POSTN, IL7R, CHD6, NPC1L1, EYS, MED12, OR2L2, FAM171A1, DLC1, TRA, PCDHGC5, MUC3A, PCDH10, PDE11A, NCKAP5, CPAMD8, CT47B1, STAB2, KIF1A, ATP8B4, MYO7A, CNTNAP2, CASR, PRKDC, RASAL2, SCN4A, NBAS, OR4C3, TRRAP, ADAM2, USP29, ITGA4, DLG5, ABCA9, DGKB, ACSM2A, BRWD3, FAT3, TET1, TRPC5, BRCA1, SNRPN, COL12A1, TAS1R2, OTOP1, RTTN, CDH12, SCN10A, TACC2, BCORL1, RNF213, RP1, PKHD1, SLC6A5, MYO3B, LEPR, TLL2, MYO16, FRY, SLITRK2, HHIPL2, SYNE2, CHL1, NID1, PCNT, IRS4, SLIT2, IL1RAPL1, ZSWIM2, CDH8, SPEN, SPAM1, CENPE, OR4K2, MYT1L, IGSF1, ADCY2, LAMA5, FCGBP, OR2T11, PCNX1, FRMPD1, HYDIN, SPATA31A6, AHNAK2, ANO4, PSG11, ARFGEF1, ZEB1, MICAL3, TCF20, CEP350, VCAM1, ABCA12, BCHE, KCNH7, ROBO2, VPS13C, CREBBP, LGR5, MAGEA12, EPHA6, DNAH3, LAMA1, ATP2B3, OR6K2, AKAP6, MMRN1, PARD3B, SETX, SACK1B, RIMS2, CAPN6, SGIP1, ANK3, MYH13, RAD51AP2, TRPM1, PLXNA3, KIF2B, LILRB3, OR2T33, ANKRD30A, RALGAPB, OR4C16, MKI67, RBP3, INSC, ADAMTSL1, CNTNAP4, RTL9, MGAM, SCN1A, PRKD1, CACNA1G, TRIML1, FHOD3, FSIP2, GRIK4, PCDHB14, PASD1, RYR1, IGSF9B, COL14A1, FLRT2, CDH23, KIF5A, MYH1, CDH11, OCA2, RB1, GABRQ, NTRK3, MAGEC1, KCNU1, SIGLEC1, ITSN1, OR10AG1, CSMD1, SPATA31D1, NYAP2, ZZEF1, MMP2, DCDC1, ADCY5, DSG1, CADPS, MTUS2, LRRIQ1, KCNB1, DMXL1, FAT2, OR5D16, HEATR1, PCDHB12, PCDHB16, ATP7B, UNC5C, GOLGB1, PCDHAC2, MS4A14, HUWE1, FSCB, ADAMTS19, TRPM2, BCAN, HECW2, AKAP9, KCNA5, TSHZ3, GABRG1, MMP16, BLTP3A, ZNF804A, HRNR, UBR4, SIGLEC12, VCAN, NRCAM, TRIM58, ROBO4, RP1L1, KMT2A, CDH9, OLFML2B, FANCM, RAPGEF2, ABCA13, AHNAK, ATP2B2, DNAH5, PCDH11X, PTPRN2, CNTN4, KCND2, DNAH17, SAMD9L, SPATA31C1, PCDHB4, PTPRC, NCOA6, BOD1L1, CNTN3, PCDHB15, FREM2, TRPM6, KEL, HTR1E, TEX14, DTNA, NF1, TNC, HEPHL1, KCNC2, HGF, ADAMTS20, PPP1R3A, USP9X, RBM10, SDK1, KIF19, CDHR2, LAMC3, CNTN5, OR2G3, A2ML1, TAF1L, ADCY1, CNTNAP5, KIF4B, KIAA1210, ADGRV1, COL15A1, PLXNA2, AEBP1, MET, PRG4, NOTCH1, F13A1, COL9A1, DSP, DOCK3, GRM7, PSG4, CLCA2, ANKRD30B, SFMBT2, IL16, NLRP5, MYOCD, PROS1, NEB, ARHGAP35, HCFC1, ANKRD17, TRPM8, PCDHB3, ZNF257, TGM6, ADAM23, MYCBP2, SLITRK4, FCRL5, CTCFL, XIRP2, ITIH5, SPEG, ABCA1, PLCE1, BNC2, VPS13B, ZNF536, TP53, FOXP2, PLXNA4, NAV3, MED12L, KLHL1, OTOGL, MUC5B, PRKCB, PLCB1, PRRC2C, OR2M2, FRYL, EP400, DYNC1H1, LAMA3, DOCK4, RGPD3, LILRA1, DSG3, POM121L12, GRM3, FLG, PDHA2, TCHHL1, HFM1, MLLT3, L1CAM, NPY5R, C6, ATRX, ABCC9, FBN2, TNR, EGFLAM, MACF1, ZC3H13, MAGI2, KIF21B, ANK2, PCDHB11, RBFOX1, KCNB2, ACACA, CD109, EGFR, LRRK2, ALMS1, TRO, COL4A1, PTCHD4, MAGEC3, TRPV5, NFASC, OR2L3, FBXL7, CHD7, COL4A6, ST6GAL2, CACNA1I, ADAMTS14, ALPK1, USP34, FAM47A, CDH7, CLSTN2, TNS1, SCAND3, TRIM51, ZNF638, MAP3K4, SLC8A1, DMD, DNAH9, SLC26A3, PGK2, MYH8, RTN1, ERICH3, WSCD2, SUPT6H, USH2A, SRCAP, ZNF318, PCNX2, EYA1, KCNH1, OBSCN, PAK5, HMCN1, ZFHX3, OR5J2, TLL1, CMYA5, MYO10, BRCA2, MYPN, TRIOBP, MXRA5, OR5L1, SPTB, PTPRT, DCHS2, CUBN, PTCHD3, RIF1, NLGN4X, PKHD1L1, SLITRK6, PCDHB7, RAG1, ASXL3, HIVEP3, SCN3A, NID2, MTOR, GUCY2F, ZIC4, CPS1, CDH10, GABRB3, ATP7A, PCDHB9, TECTA, FER1L6, NETO1, OR14C36, PIK3CA, TLN2, ASTN1, TCHH, EPHA7, COL21A1, ADGRL4, PDGFRA, SPEF2, VWF, SLIT3, ARAP2, UBA6, SIPA1L1, MYH4, MUC4, APOB, LRRC4C, RICTOR, GALNT13, FREM1, ARID1A, CDH4, ABCB5, ADCY10, NOS1, FAM47B, CSMD2, ARID2, NRG3, ALK, NEXMIF, NBEA, COL6A3, PREX2, ZP4, TIAM1, SCN2A, NRXN1, KIF13A, CDH18, CACNA1E, GRID1, NLRP3, KCNJ3, GRIK1, STXBP5L, ITGAM, ZNF521, IGF2R, FBN3, ZNF423, PYHIN1, PLCL1, NLGN1, TRPA1, DNAH11, OR2T2, OR4K1, OR4N4, PLG, PKD1, OR4A5, DISP3, LRRTM4, ADAMTS7, KCNJ18, VWA3B, COL6A2, SIGLEC10, HEPH, C7, MYT1, KEAP1, SEZ6L, GRIK2, BRINP3, ITGAX, BRAF, OR2M7, KANK4, SORCS1, TNN, PCDHB6, IQGAP2, UNC79, LYST, ITGAL, PCDH17, PLPPR4, NLRP14, EXOC4, GABRA5, GLI3, CACNA1S, GRIA2, SIPA1L2, SI, CCKBR, DCAF12L1, UTRN, UBR5, LRP4, INSRR, LRRC7, CACNA1B, MKRN3, ATM, CHRM3, FLNA, OLFM4, CD163L1, OTOF, MORC1, CELSR3, ZFHX4, BIRC6, PDE1C, HCRTR2, TEX15, KCNH8, PKD1L2, SLITRK1, PIK3C2B, MUC7, ASH1L, PTPRZ1, ADAM19, KCNH5, RANBP2, DSC3, SLC9A4, NBPF1, SMG1, MYO15A, RYR2, SETD2, ANK1, GP2, NDST4, ZAN, TENM1, SLC26A7, THOC2

Column: ncomms15580-s2.xlsx-Sheet10-Catalogue_of_MiSL-targetable_mutations_and_the_corresponding_MiSL_candidates_in_Lung_Squamous_Cancer; ncomms15580-s4.xlsx-Sheet9-Breakdown_of_scores_as_per_MiSL_pipeline_for_each_synthetic_lethal_interaction_identified_by_MiSL_in_lung_squamous_cancer
Caption: Supplementary Data 1Catalogue of MiSL-targetable Mutations and candidate MiSL candidates
Genes (856): PMFBP1, FCRL5, SOX14, DOCK5, SETD1A, OTOF, KCNN2, HIVEP1, ABCB1, CEP350, TG, GLB1L2, MYCBP2, LRRN3, RPS6KA6, SLC6A5, AKAP13, FAM47A, LRFN2, SHANK3, NBPF1, CDH23, ZDBF2, DNAH7, SCN3A, ASXL1, MDC1, OR2M7, VPS13A, USP54, TRPA1, FLNA, GAD2, SCN7A, PCDHB6, CNTN4, ZEB1, CNTNAP4, SPTA1, NRROS, WNK1, CACNA1E, CACNA1C, USF3, MACF1, GABRG3, DNAH5, TRIML1, ANKS1B, NLGN1, STAB2, ROS1, USH2A, IGF2R, DST, PDGFRA, ARHGEF11, OR5H6, ZNF257, TRPM6, PMS1, CAD, SCAF4, ARHGAP35, MAGEA6, ANPEP, EIF4G1, CHD9, RTL9, NELL1, PARP4, MIA3, TUBGCP5, RGS22, PRDM2, NETO1, SETX, ABI3BP, GLI3, MYBPC1, ENPP2, RASAL3, ADAD1, GRID2, CUL3, PDYN, SYNE2, SIGLEC10, PTPRF, PPP1R3A, DSG4, ATP7A, BRCA1, ANK1, CHD5, LIPI, MLLT3, DDX60L, ADAMTS3, SPATA31D1, EPHB2, PHLDB2, COL3A1, BAZ1B, ARHGAP31, NID2, MAP2, NCOA2, ALPK3, NCAPG2, MUC4, CAPN6, GPC5, MAGI2, CNTN1, FSCB, KIAA1549L, HERC1, PRRC2C, STK31, GUCY2F, ATP1A4, DNAH11, TNIK, COL4A6, TBX22, MYH1, ADARB2, LRRK2, ATRNL1, PLXNA1, TMPRSS15, PKHD1, ZFHX4, DPP4, FAT4, EXPH5, SLC12A5, BDP1, CREBBP, MYO3A, ARAP2, ZNF667, CUBN, PIK3C2G, ZNF423, SLC26A7, DSCAML1, PCLO, NRG3, SAGE1, PRUNE2, HRNR, SPTBN4, MYOCD, CDH11, CD163L1, SLCO5A1, KIFAP3, NPHS1, KIRREL2, OR2T4, SEC23IP, ABCA9, KIF1B, LRRK1, ST8SIA3, HIVEP3, OR11L1, MYOM1, PPP1R13B, COL7A1, ADGRB1, TPTE2, AMPH, JMJD1C, FARP2, KNG1, TEP1, PRDM9, FAT3, PHF3, SYTL2, PRG4, SLC39A12, CXorf66, EML5, OR4P4, SNAP91, TRPM1, TTC14, ANKIB1, CCDC33, ADCY8, PCDHAC2, CSMD1, DYNC1I1, CPS1, SLC4A4, ANKRD17, LRBA, MDN1, NEBL, ADGRV1, SAMD9L, SPTBN1, COL19A1, PLEKHH2, TET1, RASAL1, OR4S2, KCNJ3, MS4A14, ATP1A2, TNR, GPATCH8, AFF3, KIF5A, SFMBT2, LAS1L, GRIK2, ARMH4, ABCG8, IGSF10, DMBT1, FAT1, SYT14, MMP16, CUL9, ITGAM, KIR3DL2, NF1, GDA, UGT1A1, MYH8, BRCA2, SLC35G3, UNC5C, TNXB, RPAP1, TRPC5, ZNF107, NAP1L3, FPGT-TNNI3K, WDR17, REST, TDRD6, ROBO2, OR4K5, IL1RAPL1, ABCC12, HMCN1, MPEG1, PLPPR4, OSBPL6, NDN, CDH8, TYR, NES, PLXNC1, ENAM, NBEA, EP400, ZGRF1, PKHD1L1, DPPA2, KAT6A, NOTCH1, KMT2C, PCNX1, CUX1, LILRA1, SLC17A6, ANKRD26, ABCC9, AMER1, ZFP37, EPHA3, VWF, CNKSR2, NAV3, DZIP3, ABCD2, L3MBTL3, SLITRK5, NLRP14, CDH18, SPEN, ANO4, NLRP13, ALPK2, DSP, CNTNAP2, DNAH3, MYH4, CYFIP2, ABCA4, CFTR, PTEN, CACNA1B, ALS2, LAMA5, OR5T3, RAI14, PAPPA2, PIK3CA, RIMS1, GARIN3, SLC5A8, SPEF2, ATP13A3, GRIK3, HUNK, KCNK9, CACNA1S, MYO7A, OR10AG1, OR52J3, DCDC1, PTPRB, GRIA4, MAGEC1, ZNF292, RASAL2, XIRP2, NAV2, SEMG2, PKP4, PREX1, GUCY1A2, HIVEP2, PHACTR3, SERPINB3, PRR16, ADAM23, SIPA1L1, CPED1, COL15A1, ADGRL4, FAT2, TARBP1, CSMD2, ADAM2, TEX55, HUWE1, PATJ, OR2T1, TPCN2, PIKFYVE, ADAM12, GABRB3, TPR, PPP1R16B, LARGE1, NRK, PTPRZ1, SCN11A, SIM1, ADCY2, TTC21B, A2M, ARID1A, ASTN1, BEND4, COL6A3, OR56A3, PTPRO, BNC2, NRXN1, KIAA1549, ACSM2A, USP24, BBS9, EPHA8, CARD6, PRKD1, SEMA6D, CDH2, PLXNA4, CSF2RB, PDCD11, ADCY7, CWH43, DCTN1, COL1A1, TIAM1, OR4C16, OR2B11, MYO16, TMC2, STAG3, RYR2, PCDHB8, ADCYAP1R1, TRIM58, STXBP5L, C10orf71, ZIC4, CACNA1G, ITGA10, HECW2, POLQ, TMEM108, SLCO1B1, TGM6, SACK1B, ZNF560, CYLC1, DNAH1, CDHR1, ABCC8, TSHZ2, IQGAP1, ANKRD11, ADAMTS7, FGA, GRIA1, PLXND1, ENPP1, SLC24A4, SMC1B, MECOM, ACAN, PLCH1, PLCXD3, TTC17, CD22, EPHB1, COLEC12, EMSY, KCNQ2, ADAMTS19, PIWIL1, SYT13, NPFFR2, CNOT12, DOCK10, RTTN, NCAM2, ESRRG, CHD6, TRPM2, MSR1, KIAA1210, BOD1L1, ZEB2, SLX4, USP9X, ELOA2, ITGAX, KCNA5, FNDC1, MYO5A, MTCL3, YEATS2, A2ML1, ADAMTS9, ADGRE1, DROSHA, CASS4, VPS50, CCDC39, PTPRR, ZP4, TRDN, C2orf78, NUP153, ZNF804A, LRP1B, GUCY2C, FRMPD1, GRM8, PLCL1, WDR33, FRMPD2, DRD3, OR2T33, DMXL1, SPEG, ABCC10, PRR23B, RANBP17, ZNF106, NCKAP1L, ADGRB2, CADPS2, SLIT2, SMG1, CRACD, CALN1, NFE2L2, ENPP3, TLN2, PKD1L1, SYNE1, TCHHL1, GABRA1, MUC3A, RP1L1, AXDND1, DCAF4L2, DMXL2, BIRC6, KLHL1, MTMR3, PBRM1, EPHB3, TF, NCOR1, HYDIN, ANKHD1-EIF4EBP3, BPIFB4, PXDNL, CMYA5, OBSCN, CEP290, LTBP1, MAP1A, ATP8B2, MAGEC3, PLCB1, DDX60, PCNT, TP53, PHIP, STARD8, POM121L12, RP1, NLRP5, NLRP11, SMARCA1, DSG1, TMEM132B, SLC8A1, SRRM2, BCHE, AKAP3, DAAM2, HTR1A, OR8H3, MYH6, MYH9, CSMD3, BRWD3, SIPA1L2, PCF11, ZNF91, ATG2B, ANO5, TNC, WNK3, YLPM1, OR4N4, LRRIQ1, UBR4, OR56A1, DOCK11, GRM5, MAST4, SDK2, GRID1, PCDHB14, PARD3, ROBO4, UTRN, DCAF8L1, FLG, ITPRID1, ZNF236, ZNF407, POTEF, CACNA1F, ASXL3, OR8H1, TMEM94, ADAMTSL3, KCNQ3, AKAP9, CENPF, BAZ1A, DNAH10, LYST, VPS8, DNAH2, HDAC4, NLGN4X, FBXW7, ADAMTS20, RASGRP3, ATP10A, OLFM3, ARID2, ZBBX, CFAP43, POLA1, KEAP1, ACTA1, KNDC1, USP13, MYOM2, PXDN, NSD1, VPS13C, MYF5, OR4M2, PAPPA, SCN5A, TDRD5, AK9, CTTNBP2, GABRQ, ZNF254, DSC1, TAOK1, RB1, OR5B3, DLGAP3, ATP13A4, SPTB, HSPA12A, MED13L, ENPEP, DEPDC5, EPHA6, PCDHB13, CFAP44, SCN2A, GALNT13, HEATR5B, SPATA31H1, SHROOM3, CILP2, CADPS, VEPH1, ABCA7, MYH11, LRFN5, ZHX2, HFM1, MCF2, GRM1, NLRP12, SLIT3, TRO, CLVS2, CNTN6, SP4, MDGA2, ATM, ANKLE2, C10orf90, KCNH1, DNAJC13, SCN4A, NIN, CFAP61, DCAF12L1, CTNNA3, C7, CHD8, VCPIP1, ACACB, CECR2, APOBEC1, CDH7, ITGB4, RHAG, USP25, PKD1L2, CR2, BSN, HEPHL1, UGGT2, WDR49, BCORL1, FLT1, AMY2B, SETBP1, SORBS2, SLC13A1, EP300, PCDHB7, GRIN2B, SCAND3, ABCA12, ITPKB, DCHS2, PDE1C, ABCA2, NCOA6, COL5A1, ATR, KRTAP5-5, EFCAB6, HTT, EPB41L3, PTPN13, MAP1B, CELSR1, ADCY1, UTP20, VPS13D, DGKB, CYP2C19, RIMS2, ATAD2, LRP2, MYO7B, EXO1, LRIT1, DYNC1H1, SLITRK1, OCA2, MUC16, LTBP2, PCDHB12, CCDC141, SPATA16, COL4A3, ERCC6, ZAN, CASR, PNLIP, SLITRK2, MED12L, SLC5A11, THBS2, RSBN1, TYRO3, POTEA, OR4C12, PCDHB5, TEX15, FRY, LILRB3, KCND2, ATP10D, OR5I1, SHANK2, RNF213, RYR1, EPG5, ZFHX3, CRB1, PIK3CG, DICER1, COL12A1, FRYL, FN1, AHNAK, NLRP7, PEG3, GRXCR1, PTGDR, TRRAP, BCOR, PDE11A, ALCAM, LRRTM4, AHCTF1, TMEM132D, GRM7, NSD3, COL11A1, ABCB4, CELSR3, SCN10A, KIT, AHNAK2, LRP4, LRRC66, MGAM, SPAM1, SORCS1, UNC79, BTK, DMD, HIP1, NUP210L, IGSF9B, POTEE, PTPRT, GRIN2A, GPRASP1, RPTN, SLC6A3, DIDO1, CACNA2D4, MYO10, DNMT3A, FAP, MYO6, RPL10L, OSMR, ZSCAN1, ABCC11, ANK3, PTCHD4, ATRX, CFHR5, PDZRN3, PTPRD, MTOR, PTPRN2, BCAN, OR5F1, ASCC3, HERC3, XDH, ZFYVE26, PDZRN4, CNTNAP5, MKI67, ANK2, FAM135B, KIF17, PTCHD3, MAP4K4, LHCGR, ZNF536, TMC5, RALGAPB, OR2M2, BPTF, FSHR, MYH3, ZSWIM5, SIPA1L3, CEP152, FBN2, GALNT17, TJP1, RTN1, ADGRL2, DNAH9, MUC5B, DOCK7, OR8J3, KCNT2, ZNF527, OR9A2, ECE2, LAMA1, BAZ2B, SLC30A8, LRRC7, FER1L6, SLC12A1, ZSCAN31, RLIM, OR8I2, PNLIPRP3, CFAP65, RALGAPA2, IMPG1, BRPF1

Column: ncomms15580-s2.xlsx-Sheet11-Catalogue_of_MiSL-targetable_mutations_and_the_corresponding_MiSL_candidates_in_Ovarian_Cancer; ncomms15580-s4.xlsx-Sheet10-Breakdown_of_scores_as_per_MiSL_pipeline_for_each_synthetic_lethal_interaction_identified_by_MiSL_in_ovarian_cancer
Caption: Supplementary Data 1Catalogue of MiSL-targetable Mutations and candidate MiSL candidates
Genes (51): DNAH5, LRRK2, PKHD1, CPS1, FAT1, CUBN, L1CAM, CACNA1C, PPP1R3A, NALCN, UNC79, DMD, RNF213, TP53, MUC16, CSMD3, APOB, FAT3, ADGRV1, FLG2, MACF1, ZFYVE26, MYH1, CSMD1, LRRC7, MLIP, FOCAD, CD163L1, BRCA2, TG, AHNAK, MAP2, HYDIN, STAB2, TMEM132D, DST, BRCA1, XIRP2, MYH4, RYR2, ZFHX4, TENM1, CNTNAP2, COL22A1, MDN1, LRP2, DNAH3, NBEA, USH2A, NF1, CNTNAP5

Column: ncomms15580-s6.xlsx-Sheet2-Pathway_Analysis_of_MiSL_Candidates_of_MiSL-targetable_mutations_in_bladder_cancer
Caption: Supplementary Data 5Comprehensive pathway analysis for mutation-specific MiSL candidates in each cancer type
Genes (25): LRRK2, AKAP9, EPG5, CRNKL1, DNAH17, HRAS, RNF213, STAB1, FAT1, MDN1, SPTA1, HNRNPUL1, MYH3, PRAG1, MUC17, NCOA6, MMP9, DSG2, HMCN1, RERE, ATRX, DNAH3, INPP5F, ADAMTS16, PIK3CA

Column: ncomms15580-s6.xlsx-Sheet3-Pathway_Analysis_of_MiSL_Candidates_of_MiSL-targetable_mutations_in_breast_cancer
Caption: Supplementary Data 5Comprehensive pathway analysis for mutation-specific MiSL candidates in each cancer type
Genes (6): CACNA1B, OBSCN, CDH1, TP53, BRCA1, MAP3K1

Column: ncomms15580-s6.xlsx-Sheet4-Pathway_Analysis_of_MiSL_Candidates_of_MiSL-targetable_mutations_in_colorectal_cancer
Caption: Supplementary Data 5Comprehensive pathway analysis for mutation-specific MiSL candidates in each cancer type
Genes (9): DNAH5, DNAH10, PLXNA4, APC, PIK3CA, AHNAK2, GRIK3, KRAS, CSMD3

Column: ncomms15580-s6.xlsx-Sheet6-Pathway_Analysis_of_MiSL_Candidates_of_MiSL-targetable_mutations_in_head_neck_squamous_cancer
Caption: Supplementary Data 5Comprehensive pathway analysis for mutation-specific MiSL candidates in each cancer type
Genes (14): PIK3CA, EPB41L3, MYH4, ADCY8, CSMD1, MACF1, MED12L, ANK2, SPTA1, TP53, CASP8, CPAMD8, PCDHA13, NBPF1

Column: ncomms15580-s6.xlsx-Sheet8-Pathway_Analysis_of_MiSL_Candidates_of_MiSL-targetable_mutations_in_lower_grade_glioma
Caption: Supplementary Data 5Comprehensive pathway analysis for mutation-specific MiSL candidates in each cancer type
Genes (8): CIC, TP53, ATRX, PIK3CA, NF1, NOTCH1, FUBP1, IDH1

Column: ncomms15580-s6.xlsx-Sheet9-Pathway_Analysis_of_MiSL_Candidates_of_MiSL-targetable_mutations_in_lung_adenocarcinoma
Caption: Supplementary Data 5Comprehensive pathway analysis for mutation-specific MiSL candidates in each cancer type
Genes (66): SVIL, AHNAK2, FAT4, KIF5A, CSMD3, SDK1, MGAM, SLC26A7, ADGRL4, TRPA1, OR2M5, PEG3, SLC26A3, PCSK5, ERICH3, MACF1, SFMBT2, SCN5A, TIAM1, ZIC4, CACNA1B, CLCA2, TP53, ZP4, CACNA1E, BOD1L1, CLSTN2, HMCN1, ANKRD30A, REG3A, ADGRB3, SCAND3, TENM1, PTPRD, MED13L, ADAM19, PCDH17, BRWD3, KIF13A, MTOR, CNTNAP2, DLG5, CD109, CUBN, LRRC4C, PLXNA3, CFAP47, MDN1, PCDHB11, ZFHX3, NEB, IQGAP2, KRAS, NFASC, ROBO1, NLRP2, PIK3CA, DYNC1H1, NCAPD3, CNTNAP4, RBM10, GRIK4, OR5F1, CDH9, CNTNAP5, SCN2A

Column: ncomms15580-s6.xlsx-Sheet10-Pathway_Analysis_of_MiSL_Candidates_of_MiSL-targetable_mutations_in_lung_squamous_cancer
Caption: Supplementary Data 5Comprehensive pathway analysis for mutation-specific MiSL candidates in each cancer type
Genes (51): SORBS2, MUC4, DYNC1I1, SCAND3, PTPRT, ITGA10, UGT1A1, CDH23, ALCAM, KIT, LRRN3, HFM1, COL15A1, COL11A1, KIAA1210, OR5T3, CEP152, TP53, PPP1R13B, NF1, ABCA9, NLGN1, SACK1B, KRTAP5-5, MAP4K4, PTPRB, RNF213, DCAF8L1, DNAH1, KCNH1, TYRO3, SEC23IP, NPFFR2, FAT1, SEMA6D, BPTF, ANKRD17, LRP2, PIK3CA, STXBP5L, SYT14, SMC1B, SLX4, CSMD3, NIN, PATJ, ALS2, CAD, HYDIN, HUWE1, SCAF4
